Paper: PMC9281048
Gene lists read by software from the paper's tables and supplementary files (Rummagene). Names were converted to human gene symbols, whatever the organism studied; row order is not kept.

Column: 12014_2022_Article_9365.nxml--Protein_name
Caption: sMN groups (Fig. 1) (Additional file 2: Table S2). We were able to identify 8**4**  List of complements and complement-regulating proteinsC3C4AC4A3C9CFHR1CFHR5ClusterinCR1C4BPAVitronectin
Genes (7): C3, C4A, C4BPA, C9, CFHR1, CFHR5, CR1

Column: 12014_2022_9365_MOESM1_ESM.xlsx-Protein_LIST-Gene_Symbol
Caption: analysis of glomerular proteins extracted from laser-microdissected glomeruli of the enrolled subjects (Additional file **1**)  Additional file 1: Table S1. Summary of proteomics data
Genes (611): A2M, ABHD14A-ACY1, ACTB, ACTBL2, ACTC1, ACTG1, ACTG2, ACTN1, ACTN2, ACTN4, ACTR1A, ACTR2, ACTR3, AGRN, AHSG, AIF1L, AKR1A1, AKR1E2, ALB, ALDH1A1, ALDH7A1, ALDH9A1, ALDOA, ALYREF, AMBP, ANGPTL6, ANP32A, ANXA1, ANXA11, ANXA2, ANXA4, ANXA5, ANXA6, ANXA7, APCS, APEX1, APMAP, APOA1, APOA4, APOC1, APOE, APOL2, APRT, ARF1, ARF4, ARFIP1, ARG1, ARGLU1, ARHGDIA, ARHGDIB, ARPC1A, ARPC2, ARPC3, ARPC5, ASAH1, ASAP2, ASPRV1, ASS1, ATP5F1A, ATP5F1D, ATP6V1E1, AZGP1, AZU1, BANF1, BCAM, BCL2L2-PABPN1, BHMT, BLMH, BST1, BST2, C3, C4A, C4BPA, C4BPB, C5, C8G, C9, CA1, CALB2, CALD1, CALML3, CALML5, CALR, CANX, CAPN1, CAPN2, CAPNS1, CAPZA1, CAPZA2, CAPZB, CARD18, CASP14, CAT, CCDC93, CD47, CD99, CDC42, CDH13, CFH, CFHR1, CFHR5, CIRBP, CLIC1, CLIC5, CLTA, CLU, CNDP2, CNOT12, COL15A1, COL18A1, COL1A1, COL4A1, COL4A2, COL4A3, COL4A4, COL4A5, COL6A1, COL6A2, COL6A3, COL7A1, CPNE5, CR1, CRB2, CRIP2, CRYAB, CST6, CTSB, CTSD, CTSG, CTSZ, CTTN, CUTA, CYB5R3, DBNL, DCD, DDX17, DDX39B, DES, DGKK, DIAPH2, DMBT1, DMD, DNAH3, DPEP1, DPYSL2, DPYSL3, DRG1, DSC1, DSG1, DSG4, DSP, DSTN, DTD1, DUSP14, DYNLRB1, ECM1, EEF1A1, EEF1G, EEF2, EFEMP1, EFHD1, EHD3, EIF4A2, EIF4B, EIF4H, EIF5A, ELANE, ELAVL1, EMD, EMILIN1, ENO1, ENPEP, ENTPD1, ERC1, EWSR1, EZR, F9, FABP5, FBLIM1, FBLN1, FBLN5, FBN1, FBP1, FGA, FGB, FGG, FLG, FLG2, FLNA, FN1, FSCN1, FTH1, FUBP1, FUS, G3BP1, G3BP2, GDI1, GDI2, GFAP, GGCT, GNA12, GPI, GPNMB, GPRC5A, GPX3, GRHPR, GSDMA, GSN, GSS, GSTA1, GSTM3, GSTP1, H1-0, H1-10, H1-2, H1-4, H2AC21, H2AC7, H2AZ2, H3-7, H4C5, HBA2, HBB, HDGF, HEBP1, HLA-A, HLA-B, HLA-C, HLA-DRA, HLA-DRB1, HNMT, HNRNPA1, HNRNPA2B1, HNRNPA3, HNRNPC, HNRNPD, HNRNPH1, HNRNPH3, HNRNPK, HNRNPM, HNRNPR, HNRNPU, HP, HP1BP3, HRNR, HSP90AA1, HSP90AB1, HSP90B1, HSPA1A, HSPA8, HSPB1, HSPG2, ICAM1, IFNAR2, IGFBP7, ILF2, INF2, INHBE, IQGAP2, IRX6, ISYNA1, ITGA1, ITGA3, ITGA8, ITGAV, ITGB1, ITGB3, ITIH4, ITIH5, JUP, KANK3, KCP, KCTD12, KCTD16, KHDRBS1, KLK11, KNG1, KPLCE, KPRP, KRT1, KRT10, KRT12, KRT13, KRT14, KRT16, KRT17, KRT18, KRT2, KRT3, KRT31, KRT32, KRT33A, KRT33B, KRT34, KRT35, KRT36, KRT37, KRT39, KRT4, KRT5, KRT6A, KRT6B, KRT6C, KRT72, KRT73, KRT74, KRT75, KRT77, KRT78, KRT8, KRT80, KRT82, KRT83, KRT84, KRT85, KRT86, KRT9, KRTAP11-1, LACRT, LAMA5, LAMB2, LAMC1, LAMP1, LAMP2, LASP1, LCN1, LCN2, LDHA, LDHB, LGALS3, LGALS3BP, LGALS8, LMNA, LMNB2, LPA, LRRC15, LTF, LYZ, MAB21L4, MACROH2A1, MACROH2A2, MAGI2, MAL2, MAP4, MDH1, MECR, MGP, MIA3, MME, MRC2, MSL1, MSN, MTDH, MYH9, MYL12A, MYL6, MYL9, MYLK, MYO1C, NACA, NCCRP1, NEBL, NELL1, NES, NHERF1, NHERF2, NID1, NID2, NME1, NONO, NPHS1, NPHS2, NPM1, NPNT, NPTN, NRIP2, NUCB1, NUCKS1, NUCLEOLIN, P4HB, PA2G4, PAFAH1B2, PALLD, PARVA, PAWR, PCBP1, PCBP2, PCDHGC4, PCMT1, PCYOX1, PDGFRB, PDIA3, PDIA6, PDLIM2, PDLIM5, PEA15, PEBP1, PECAM1, PFN1, PFN2, PGM2, PGRMC1, PHB1, PIP, PKM, PKP1, PLA2R1, PLEC, PLS3, PODXL, POF1B, PPIA, PPIB, PPM1F, PPP2R1A, PRDM10, PRDX2, PRDX3, PRDX6, PRKAR2A, PRKCSH, PROS1, PRPH, PRSS1, PSAP, PSMA1, PSMA5, PSMB2, PSMB4, PSMB6, PSMB9, PTBP1, PTBP2, PTMA, PTMS, PURA, PYGM, QDPR, QPRT, RAB11A, RAB13, RAB15, RAB1B, RAB28, RAB2B, RAB35, RAB5A, RAB5C, RAB7A, RAC1, RAD23B, RALY, RALYL, RAP1A, RBM14, RBM3, RNH1, RPL10, RPL12, RPL13, RPL13A, RPL14, RPL18, RPL18A, RPL19, RPL23, RPL23A, RPL24, RPL26, RPL27, RPL29, RPL3, RPL31, RPL34, RPL35, RPL35A, RPL36, RPL38, RPL4, RPL5, RPL6, RPL7, RPL7A, RPL8, RPL9, RPLP0, RPLP1, RPN2, RPS10, RPS11, RPS12, RPS13, RPS14, RPS15, RPS16, RPS19, RPS20, RPS21, RPS23, RPS24, RPS25, RPS28, RPS3, RPS4X, RPS5, RPS6, RPS7, RPS8, RPSA, RRAS, RSU1, RTN4, S100A11, S100A6, S100A7, S100A9, SCARB2, SELENBP1, SEPTIN11, SERBP1, SERPINA12, SERPINA3, SERPINB12, SERPINB4, SERPINB6, SERPINC1, SERPING1, SERPINH1, SET, SFPQ, SH3BGRL3, SIM2, SLC25A5, SLC4A1, SND1, SNRPA, SNRPB, SNRPD2, SORBS2, SORBS3, SPP2, SPRR2G, SPTAN1, SPTBN1, SRSF1, SRSF2, SRSF3, SRSF6, SRSF7, SSB, SSR1, ST13, STOM, SULT1A1, SYNCRIP, SYNPO, SYPL1, TAGLN, TAGLN2, TALDO1, TBCB, TBX2, TCEAL5, TF, TGFBI, TGM1, TGM3, THSD7A, TINAGL1, TJP1, TLN1, TMED9, TMEM109, TMEM132A, TNC, TP53, TPI1, TPM1, TPM2, TPM4, TPP1, TPPP3, TRA2B, TRAP1, TUBA1A, TUBA4B, TUBB, TUBB2A, TUBB3, TUBB4B, TUFM, TXNRD1, TYMP, UBA1, UBC, VAMP1, VCL, VCP, VIM, VTN, VWA1, VWF, WDR1, YBX1, YWHAB, YWHAE, YWHAH, YWHAZ, ZCCHC14, ZNF185, ZNF516
